Paper: PMC8751247
Gene lists read by software from the paper's tables and supplementary files (Rummagene). Names were converted to human gene symbols, whatever the organism studied; row order is not kept.

Column: 12920_2022_1157_MOESM2_ESM.docx-0-Edges
Caption: 30 genes with the largest number of adjacent nodes were screened as hub genes (**2**)  Additional file 2. Detailed nodes and edges of the PPI network
Genes (31): PTGS1, CLDN8, GNGT1, LOXL4, KCNK5, MUC1, LAMC2, DPP4, NELL2, FXYD4, NRCAM, MMP7, KCNJ16, CAMK1G, CLU, AKR1B1, CYSLTR2, GPX3, SLPI, SEMA3A, SYNDIG1, SCNN1A, L1CAM, GLS, C12orf75, SPP1, LCN2, PROM1, HSD11B1, AQP2, FAM20A

Column: 12920_2022_1157_MOESM2_ESM.docx-0-Edges_1
Caption: 30 genes with the largest number of adjacent nodes were screened as hub genes (**2**)  Additional file 2. Detailed nodes and edges of the PPI network
Genes (34): UNC93A, L1CAM, PROM1, FXYD4, GPX3, CYS1, MMP7, SPP1, DPP4, TPD52L1, LRRC19, LOXL4, SLC14A2, MUC1, PTGS1, NRCAM, EXTL1, SCNN1A, SEMA3A, PLA1A, LCN2, NELL2, KCNJ16, HSD11B1, LAMC2, SYNDIG1, GLS, AQP2, SLPI, CLDN8, GNGT1, KCNK5, WFDC12, TNFRSF11B
